Source: Rummagene, which extracts columns of genes from supplementary tables. Genes are given as human symbols even where the study used another organism, and not in the table's order.

Genes (1208): AATF ADNP AEBP2 AFF4 AHR AIFM1 ALX1 AMOT APLP2 ARFGAP2 ARGFX ARID3A ARID3B ARNT ARNT2 ASCC1 ASCL1 ASCL2 ASCL3 ATF1 ATF2 ATF3 ATF4 ATF5 ATF6 ATF6B ATF7 ATG4B ATMIN ATOH1 ATOH7 ATOH8 BACH1 BAD BARHL1 BARX1 BARX2 BATF BATF2 BATF3 BAZ2B BBX BCAT1 BCL11A BCL3 BCL6B BLOC1S1 BLZF1 BMAL1 BMAL2 BMI1 BOD1L1 BRD3 BRD9 BRF1 BRPF1 BRPF3 BTF3 CBFA2T2 CBFA2T3 CBFB CCDC71 CCDC88B CCNC CDX2 CEBPB CEBPD CEBPE CEBPG CEBPZ CEP250 CHD4 CHRAC1 CITED1 CITED2 CIZ1 CLOCK CNBP CNOT3 CNOT6 COPE CORO1A CPSF4 CREB1 CREB3 CREB3L1 CREB3L2 CREB3L3 CREB3L4 CREB5 CREBL2 CREM CRX CRY1 CTCF CTNNB1 CUX1 CXXC1 DAXX DCP1A DDIT3 DDRGK1 DDX20 DDX41 DEAF1 DIDO1 DLX1 DLX3 DLX4 DLX5 DLX6 DMBX1 DMRT1 DMRT3 DMRTC2 DMTF1 DNAJC2 DPF1 DPF2 DRAP1 DUX3 DZIP1 E2F2 E2F3 E2F4 E2F7 E2F8 EBF1 EBF4 EDF1 EGLN1 EGR2 EGR3 EHF ELF1 ELF2 ELF3 ELF4 ELF5 ELK1 ELK3 ELK4 ELL2 ELOB EMX1 EN2 ENC1 ENO1 ENTREP3 EOMES EP400 EPAS1 ERF ERG ESR1 ESR2 ESRRA ESRRG ETS1 ETS2 ETV1 ETV2 ETV3 ETV3L ETV4 ETV5 ETV6 ETV7 EVX1 EYA2 EZH2 FEV FEZF2 FHL2 FHL5 FIZ1 FKBP1A FLI1 FOS FOSB FOSL1 FOSL2 FOXA1 FOXA2 FOXA3 FOXC2 FOXF1 FOXH1 FOXI1 FOXJ1 FOXJ2 FOXL1 FOXL2 FOXM1 FOXN2 FOXN3 FOXO3 FOXP1 FOXP2 FOXP3 FOXP4 FOXS1 FUBP3 GABPA GATA1 GATA2 GATA3 GATA4 GATA5 GATAD1 GATAD2A GATAD2B GFI1 GFI1B GLI3 GLI4 GLIS2 GLRX2 GLYR1 GMEB1 GRHL1 GRHL2 GRHL3 GSC GTF2A1 GTF2A2 GTF2B GTF2E1 GTF2E2 GTF2F2 GTF2H2 GTF2H3 GTF2H4 GTF2I GTF2IRD1 GTF3C2 GTF3C3 GTF3C5 H2AC18 H2AC20 HAND1 HAND2 HBP1 HCFC2 HCLS1 HDAC1 HDAC8 HDX HEMK1 HES1 HES2 HES4 HES6 HESX1 HEXIM1 HEY1 HEY2 HEYL HHEX HIC2 HIF1A HINFP HIRA HLF HMBOX1 HMG20A HMGA1 HMGB1 HMGB4 HMGN1 HMGN2 HMGN5 HNF1B HNF4A HOMEZ HOXA1 HOXA10 HOXA11 HOXA5 HOXA6 HOXA7 HOXB1 HOXB13 HOXB2 HOXB5 HOXB6 HOXB7 HOXB9 HOXC10 HOXC11 HOXC4 HOXC5 HOXC6 HOXC8 HOXD1 HOXD10 HOXD3 HOXD4 HOXD8 HOXD9 HPCAL1 HSBP1 HSF1 HSF2 HSF4 HSFX1 HSFY1 HSFY2 HTATIP2 ID1 ID2 ID4 IKZF1 IKZF2 IKZF3 IKZF4 IKZF5 ILF2 ILF3 ING1 IRF1 IRF2 IRF3 IRF4 IRF5 IRF6 IRF8 IRF9 IRX2 IRX3 IRX4 IRX6 ISL1 ISL2 IVNS1ABP JADE1 JADE2 JADE3 JDP2 JUN JUNB KAT2B KAT5 KAT7 KBTBD7 KCNH6 KCNIP1 KCNIP2 KCNIP4 KDM3B KDM4D KHDRBS1 KLF1 KLF10 KLF11 KLF12 KLF15 KLF3 KLF4 KLF5 KLF7 KLF8 KLHL1 KLHL12 KLHL13 KLHL14 KLHL29 KLHL3 KLHL36 KLHL4 KLHL40 KLHL41 KLHL42 KLHL6 KLHL8 KRABD3 KRABD4 KRABD5 L3MBTL4 LARP1 LAS1L LBX2 LCORL LDOC1 LEF1 LHX2 LHX4 LHX5 LHX6 LIN28A LMO1 LMO4 LMX1A LMX1B LSR LYL1 LZTR1 LZTS1 MAFB MAFF MAFG MAGEA4 MAGED4 MAGEF1 MAX MAZ MBD1 MBD3 MBD5 MECP2 MED1 MED21 MED27 MED30 MED4 MEF2A MEF2D MEIS1 MEIS2 MEIS3 MEOX1 MEOX2 MET METTL3 MID1 MID2 MIER1 MIER2 MIER3 MITF MKX MLLT3 MLLT6 MLX MLXIPL MNAT1 MNDA MNT MSC MSX1 MSX2 MTA1 MTA2 MTA3 MTF1 MTPAP MXD1 MXD3 MXD4 MXI1 MYB MYBL2 MYC MYCL MYCN MYEF2 MYF6 MYNN MYOD1 MYOG MYT1 MZF1 NACC2 NCALD NCOA3 NCOA4 NELFB NEUROD1 NEUROD2 NEUROD4 NEUROD6 NEUROG2 NEUROG3 NFAT5 NFATC1 NFATC3 NFATC4 NFE2 NFE2L1 NFE2L2 NFE2L3 NFIA NFIB NFIC NFIL3 NFIX NFKB1 NFYA NFYB NFYC NHLH1 NHLH2 NKRF NKX2-1 NKX2-3 NKX2-5 NKX2-8 NME1 NME2 NPAS1 NPAS2 NPM1 NR0B1 NR0B2 NR1D1 NR1H2 NR1H3 NR1I2 NR1I3 NR2C1 NR2C2 NR2E1 NR2E3 NR2F1 NR2F2 NR2F6 NR3C1 NR3C2 NR4A1 NR4A2 NR5A1 NR5A2 NR6A1 NRBF2 NRF1 NSD2 NUCB1 NUFIP1 OLIG1 OLIG2 OLIG3 ONECUT2 OSR2 OTP OTUD4 OTX1 OTX2 OVOL1 OVOL2 PATZ1 PAX1 PAX3 PAX4 PAX5 PAX6 PAX7 PAX8 PAX9 PAXIP1 PBRM1 PBX2 PCGF3 PDLIM5 PDS5B PER1 PGBD1 PHF21A PHOX2A PHTF1 PIAS3 PIM3 PIR PITX1 PITX2 PITX3 PKNOX1 PKNOX2 PLAG1 PLAGL1 PLAGL2 PLRG1 PMS1 POGZ POLE3 POLR1H POLR3K POU1F1 POU2F2 POU2F3 POU3F2 POU3F3 POU4F3 POU5F1 POU6F1 POU6F2 PPARA PPARD PPARG PPIE PPP1R13L PQBP1 PRDM1 PRDM10 PRDM14 PRDM15 PRDM4 PRDM5 PRDM9 PREB PRKRIP1 PROP1 PRR7 PRRX1 PRRX2 PSIP1 PSMC2 PURA PURG RAB18 RAN RARA RARB RARG RAX2 RBBP5 RBBP6 RBM4 RBM4B RBMY1J RBPJ RBPJL RCAN1 RCOR3 RCVRN REL RELA RELB RFPL3 RFX1 RFX2 RFX3 RFX4 RFX5 RFXANK RHOXF1 RING1 RLIM RNF112 RNF113B RNF114 RNF115 RNF135 RNF141 RNF4 RORA RORB RORC RUFY3 RUNX1T1 RUNX3 RXRA RXRB RXRG RYBP SAFB SALL2 SALL3 SALL4 SAMD4B SAP30BP SATB2 SCAPER SCMH1 SCML1 SCML2 SCML4 SEMA4A SETBP1 SF1 SFMBT1 SHOX SHOX2 SIM2 SIRT1 SIRT2 SIX1 SIX2 SIX5 SLC30A9 SMAD1 SMAD2 SMAD3 SMAD4 SMAD5 SMAD6 SMARCA4 SMARCB1 SMARCC1 SMARCC2 SMARCE1 SNAI1 SNAI2 SNAI3 SNAPC2 SNAPC4 SNAPC5 SND1 SNF8 SNRNP27 SOX10 SOX12 SOX13 SOX15 SOX2 SOX21 SOX30 SOX5 SOX7 SOX8 SOX9 SP100 SP110 SP2 SPDEF SPI1 SPIB SPIC SREBF1 SRF SRY SSBP2 SSBP3 SSBP4 SSX2 SSX3 SSX4 ST18 STAT1 STAT2 STAT3 STAT4 STAT5A STAT5B STAT6 SUMO1 SUPT4H1 SUPT5H TADA2A TADA3 TAF1 TAF10 TAF11 TAF13 TAF1A TAF1B TAF5L TAF6 TAF7 TAF7L TAF9 TARP TBP TBPL1 TBR1 TBX19 TBX2 TBX20 TBX21 TBX22 TBX3 TBX5 TBXT TCEAL1 TCEAL2 TCERG1 TCF12 TCF19 TCF21 TCF3 TCF4 TCF7 TCF7L2 TCFL5 TEAD1 TEAD2 TEAD3 TEAD4 TECPR1 TEF TERF1 TERF2 TET3 TFAM TFAP2A TFAP2B TFAP2C TFAP2D TFAP2E TFAP4 TFB2M TFCP2 TFCP2L1 TFDP1 TFDP2 TFE3 TFEB TFEC TFPT TGIF1 TGIF2 TGIF2LX THAP12 THAP3 THAP4 THAP5 THRA TIAL1 TIMELESS TLX2 TLX3 TMEM175 TMIGD2 TOX TOX2 TOX4 TP53 TP73 TRIM13 TRIM22 TRIM24 TRIM25 TRIM26 TRIM28 TRIM31 TRIM32 TRIM34 TRIM40 TRIM69 TRMT1 TSC22D1 TSC22D3 TSC22D4 TSNAX TTF2 TULP1 TULP4 TUT4 TUT7 TWIST1 TWIST2 UBE2K UBP1 UNKL USF1 USF2 VAX1 VAX2 VDR VENTX VPS4B VPS72 VSX2 WBP11 WT1 XBP1 YBX1 YBX2 YBX3 YEATS4 YY1 ZBED1 ZBED2 ZBED5 ZBTB1 ZBTB11 ZBTB12 ZBTB14 ZBTB16 ZBTB18 ZBTB2 ZBTB20 ZBTB21 ZBTB22 ZBTB25 ZBTB26 ZBTB3 ZBTB32 ZBTB33 ZBTB34 ZBTB35 ZBTB37 ZBTB39 ZBTB4 ZBTB43 ZBTB44 ZBTB46 ZBTB48 ZBTB49 ZBTB5 ZBTB6 ZBTB7A ZBTB7B ZBTB9 ZCCHC13 ZCCHC14 ZCCHC2 ZCCHC3 ZCCHC7 ZCCHC8 ZCCHC9 ZCRB1 ZDHHC1 ZEB2 ZFAND3 ZFAND5 ZFP1 ZFP2 ZFP28 ZFP3 ZFP30 ZFP36 ZFP36L2 ZFP37 ZFP42 ZFP64 ZFP69B ZFP82 ZFP90 ZFP91 ZFPL1 ZHX1 ZHX2 ZHX3 ZIC3 ZIC4 ZIM2 ZIM3 ZKSCAN1 ZKSCAN3 ZKSCAN5 ZKSCAN7 ZKSCAN8 ZMYM3 ZMYM5 ZMYM6 ZMYND11 ZNF10 ZNF124 ZNF132 ZNF133 ZNF134 ZNF136 ZNF138 ZNF140 ZNF143 ZNF146 ZNF155 ZNF157 ZNF16 ZNF160 ZNF165 ZNF169 ZNF174 ZNF175 ZNF177 ZNF18 ZNF180 ZNF182 ZNF184 ZNF189 ZNF19 ZNF2 ZNF20 ZNF200 ZNF202 ZNF205 ZNF207 ZNF213 ZNF215 ZNF217 ZNF219 ZNF22 ZNF221 ZNF222 ZNF223 ZNF224 ZNF225 ZNF226 ZNF23 ZNF230 ZNF232 ZNF239 ZNF24 ZNF248 ZNF25 ZNF250 ZNF253 ZNF256 ZNF257 ZNF26 ZNF263 ZNF264 ZNF266 ZNF267 ZNF273 ZNF274 ZNF277 ZNF28 ZNF280B ZNF280D ZNF281 ZNF287 ZNF296 ZNF3 ZNF300 ZNF302 ZNF304 ZNF317 ZNF319 ZNF32 ZNF322 ZNF324 ZNF326 ZNF331 ZNF333 ZNF334 ZNF34 ZNF343 ZNF345 ZNF35 ZNF350 ZNF354A ZNF354C ZNF358 ZNF366 ZNF37A ZNF383 ZNF384 ZNF385A ZNF385B ZNF385D ZNF394 ZNF396 ZNF398 ZNF408 ZNF41 ZNF410 ZNF414 ZNF415 ZNF416 ZNF426 ZNF432 ZNF433 ZNF436 ZNF44 ZNF440 ZNF443 ZNF444 ZNF445 ZNF446 ZNF449 ZNF45 ZNF454 ZNF461 ZNF462 ZNF467 ZNF468 ZNF471 ZNF473 ZNF48 ZNF480 ZNF483 ZNF484 ZNF485 ZNF486 ZNF490 ZNF491 ZNF493 ZNF496 ZNF497 ZNF501 ZNF502 ZNF503 ZNF507 ZNF510 ZNF511 ZNF512B ZNF513 ZNF514 ZNF518A ZNF519 ZNF526 ZNF528 ZNF529 ZNF530 ZNF544 ZNF547 ZNF548 ZNF549 ZNF550 ZNF551 ZNF554 ZNF555 ZNF556 ZNF557 ZNF558 ZNF559 ZNF560 ZNF563 ZNF564 ZNF565 ZNF566 ZNF567 ZNF57 ZNF571 ZNF573 ZNF574 ZNF576 ZNF577 ZNF581 ZNF582 ZNF584 ZNF585B ZNF587 ZNF592 ZNF593 ZNF596 ZNF597 ZNF599 ZNF606 ZNF607 ZNF608 ZNF610 ZNF613 ZNF614 ZNF615 ZNF621 ZNF622 ZNF623 ZNF626 ZNF630 ZNF639 ZNF641 ZNF644 ZNF649 ZNF653 ZNF655 ZNF658 ZNF664 ZNF668 ZNF669 ZNF670 ZNF671 ZNF672 ZNF677 ZNF680 ZNF683 ZNF684 ZNF688 ZNF689 ZNF69 ZNF691 ZNF692 ZNF695 ZNF697 ZNF7 ZNF706 ZNF707 ZNF709 ZNF71 ZNF710 ZNF711 ZNF74 ZNF746 ZNF75A ZNF75D ZNF764 ZNF765 ZNF766 ZNF77 ZNF771 ZNF773 ZNF777 ZNF784 ZNF785 ZNF789 ZNF79 ZNF791 ZNF8 ZNF81 ZNF83 ZNF830 ZNF84 ZNF85 ZNF875 ZNF92 ZNF93 ZPR1 ZRANB2 ZSCAN1 ZSCAN12 ZSCAN16 ZSCAN18 ZSCAN2 ZSCAN20 ZSCAN21 ZSCAN22 ZSCAN25 ZSCAN26 ZSCAN31 ZSCAN32 ZSCAN4 ZSCAN5A ZSCAN9 ZW10 ZXDC ZYX ZZZ3
Column: 41467_2021_20950_MOESM4_ESM.xlsx-Supplementary_Table_1-Unnamed_3
Caption: binding consensus sequences that can be used to benchmark the DAPPL approach (Supplementary Fig. **1**)  Supplementary Data 1

Genes (27): CRX EHF ELF1 ELF3 ELF4 ELF5 ELK1 ELK3 ELK4 ERF ERG ETS2 ETV1 ETV2 ETV3 ETV3L ETV5 ETV6 ETV7 FEV FLI1 GABPA HSF1 SPDEF SPI1 SPIB SPIC
Column: 41467_2021_20950_MOESM13_ESM.xlsx-Fig_2f-Unnamed_3

Genes (177): ADNP ASCL1 ASCL2 ATF1 ATF2 BLOC1S1 BRD9 BTF3 CEBPB CEBPG CHD4 CNBP CPSF4 CREB1 CRX CTCF DMBX1 DMTF1 EGR2 ELF1 ELF4 ELK1 ELK3 EN2 ENO1 ETS1 FEZF2 FOSL2 FOXA3 FOXC2 FOXP4 GABPA GATAD2A GRHL2 GTF2B GTF2I GTF2IRD1 HES1 HIC2 HMBOX1 HMG20A HMGA1 HMGB1 HMGN5 HOMEZ HOXB1 HOXC8 HSF1 HSF2 ILF2 ILF3 IRF2 IRF3 IRF6 IRX2 IRX3 JDP2 KHDRBS1 KLF12 KLF15 KLHL4 KLHL41 LARP1 LHX4 LIN28A MAZ MBD4 MEIS1 MEIS2 MEIS3 METTL3 MLX MNDA MYEF2 MYF6 MYOD1 NCOA3 NEUROD2 NFATC1 NHLH1 NHLH2 NR2C2 NR2E1 NRF1 OLIG2 OLIG3 OTUD4 OTX1 OVOL2 PITX1 PKNOX1 PKNOX2 POU6F1 PPARG PPP1R13L PRDM16 PURA PURG RAN RFX2 RFX3 RFX4 RFX5 RHOXF1 RXRA SFMBT1 SMAD3 SMARCC1 SNAI3 SOX5 SPDEF SPI1 SSX3 SSX4 STAT5A SUPT5H TAF7 TAF9 TAL2 TARP TBX2 TBX20 TBX3 TBXT TEAD2 TEF TERF1 TFAP2A TFAP2B TFAP2C TFAP2E TFCP2 TFDP2 TIMELESS TP53 TRIM28 TRIM32 TSNAX TULP4 USF1 USF2 WBP11 YBX1 YBX2 YBX3 ZBTB39 ZBTB46 ZBTB48 ZBTB7A ZBTB7B ZCRB1 ZHX1 ZMYM3 ZNF177 ZNF19 ZNF207 ZNF256 ZNF26 ZNF280D ZNF326 ZNF410 ZNF449 ZNF468 ZNF48 ZNF518A ZNF592 ZNF606 ZNF655 ZNF691 ZNF784 ZNF785 ZNF830 ZRANB2 ZSCAN21 ZSCAN26 ZSCAN5A ZXDC
Column: 41467_2021_20950_MOESM13_ESM.xlsx-Fig_3a-Unnamed_5

Genes (185): ARID3B ARNT BTF3 CBFA2T3 CEBPB CEBPG CIZ1 CNBP CPSF4 CRX CTCF DMBX1 DMTF1 E2F1 EGR2 ELF1 ELF2 ELF4 ELK1 ELK3 EN2 ERG ETS1 ETV4 EZH2 FEV FKBP1A FOSL1 FOXA3 FOXC2 FOXP3 FOXP4 GABPA GLI3 GRHL1 GRHL2 GRHL3 GSC GTF2B GTF2F2 GTF2I GTF2IRD1 HCLS1 HEXIM1 HMBOX1 HMG20A HMGN2 HMGN5 HOMEZ HOXB6 HSF1 HSF2 IRF2 IRX2 IRX3 JDP2 KCNIP2 KDM4D KHDRBS1 KLF15 KLF3 KLHL36 LARP1 LHX2 LHX4 LHX5 LIN28A MAFG MAGEA4 MAX MBD4 MECP2 MEIS1 MEIS2 MEIS3 METTL3 MITF MLLT3 MLX MNDA MYEF2 MYOD1 NCOA3 NEUROD2 NFATC1 NFATC3 NFATC4 NFIA NFIC NFIX NHLH2 NR1D1 NR2E1 NRF1 OLIG2 OLIG3 OTUD4 OTX1 OVOL2 PBX2 PIR PITX1 PKNOX1 PKNOX2 POU6F1 PPP1R13L PRDM1 PURA PURG RAB18 RAN RBPJ RFX2 RFX4 RHOXF1 RNF135 RXRA RXRG SATB2 SFMBT1 SMAD3 SMAD6 SMARCC1 SOX5 SPDEF SPI1 SRF SSX3 SSX4 STAT5A SUPT5H TAF7 TAL1 TAL2 TARP TBX2 TBX20 TBX3 TBXT TEAD2 TEAD4 TEF TERF1 TFAM TFAP2A TFAP2B TFAP2C TFAP2D TFAP2E TGIF2LX TRIM28 TRIM32 TRIM69 USF1 USF2 YBX1 YBX2 YBX3 ZBED1 ZBED2 ZBTB18 ZBTB46 ZBTB7A ZBTB7B ZCCHC8 ZCRB1 ZEB2 ZFP36L2 ZHX1 ZNF140 ZNF180 ZNF213 ZNF232 ZNF449 ZNF503 ZNF518A ZNF530 ZNF596 ZNF784 ZNF830 ZNF875 ZSCAN20 ZSCAN26 ZSCAN32 ZSCAN5A
Column: 41467_2021_20950_MOESM13_ESM.xlsx-Fig_3b-Unnamed_5

Genes (103): ARNT CEBPB CEBPG CNBP CRX CTCF DMBX1 DMTF1 E2F1 EGR2 ELF1 ELF2 ELF4 ELK1 ELK3 EN2 ERG ETS1 ETV4 FEV FOXC2 FOXP4 GRHL1 GRHL2 GSC GTF2I HOMEZ HSF1 HSF2 IRF2 IRX2 JDP2 LARP1 LHX2 LHX4 LIN28A MAFG MBD4 MEIS1 MEIS2 MEIS3 METTL3 MLX MYOD1 NEUROD2 NFATC1 NFATC3 NFATC4 NFIA NFIC NFIX NR2E1 NRF1 OLIG2 OLIG3 OTUD4 OTX1 OVOL2 PKNOX1 PKNOX2 POU6F1 PPP1R13L PURA PURG RBPJ RFX2 RFX3 RFX4 RHOXF1 RNF135 SFMBT1 SMAD3 SPDEF SPI1 SRF TAL2 TBX2 TBX20 TBX3 TBXT TEAD2 TEF TFAM TFAP2A TFAP2B TFAP2C TFAP2D TFAP2E USF1 USF2 YBX1 YBX2 YBX3 ZBED1 ZBED2 ZBTB18 ZBTB7A ZBTB7B ZCRB1 ZNF518A ZNF785 ZSCAN21 ZSCAN26
Column: 41467_2021_20950_MOESM13_ESM.xlsx-Fig_3c-Unnamed_3

Genes (142): ATF1 ATF2 BLOC1S1 BRD9 BTF3 CBFA2T3 CEBPG CHD4 CIZ1 CNBP CREB1 CRX DMTF1 E2F1 EGR2 ELF1 ELF2 ELF4 ELK1 ELK3 ENO1 ERG ETS1 ETV4 FEV FKBP1A FOXC2 GATAD2A GRHL1 GRHL2 GSC GTF2B GTF2I GTF2IRD1 HEXIM1 HIC2 HMBOX1 HMGN2 HMGN5 HOMEZ HOXB1 HSF1 HSF2 ILF2 ILF3 IRF2 IRX2 IRX3 JDP2 KHDRBS1 KLF15 KLHL4 KLHL41 LARP1 LIN28A MBD4 MECP2 MEIS2 MEIS3 METTL3 MLX MNDA MYEF2 MYOD1 NCOA3 NFATC1 NFATC4 NR1D1 NR2E1 NRF1 OLIG2 OLIG3 OTX1 OVOL2 PBX2 PITX1 PKNOX1 PKNOX2 POU6F1 PPARG PPP1R13L PURA RAN RFX2 RFX3 RHOXF1 RXRA SFMBT1 SMAD6 SMARCC1 SNAI3 SOX5 SPDEF SPI1 SRF SSX3 SSX4 SUPT5H TAF7 TAF9 TAL2 TARP TBX2 TBXT TEAD2 TEF TFAM TFAP2A TFAP2B TFAP2C TFAP2D TFAP2E TGIF2LX TIMELESS TP53 TRIM28 TSNAX USF1 USF2 YBX1 YBX2 YBX3 ZBED1 ZBED2 ZBTB18 ZBTB39 ZBTB7A ZBTB7B ZCRB1 ZEB2 ZHX1 ZNF177 ZNF207 ZNF449 ZNF518A ZNF530 ZNF784 ZNF830 ZRANB2 ZSCAN26 ZSCAN5A ZXDC
Column: 41467_2021_20950_MOESM13_ESM.xlsx-Fig_3c-Unnamed_8

Genes (147): ADNP ARID3B ARNT ATF2 CEBPG CNBP CPSF4 CRX CTCF DMBX1 DMTF1 EGR2 ELF1 ELF2 ELF4 ELK1 ELK3 EN2 ERG ETS1 ETV4 FEV FOXA3 FOXC2 FOXP4 GABPA GATAD2A GRHL1 GRHL2 GTF2B GTF2F2 GTF2I HEXIM1 HMBOX1 HMG20A HMGA1 HMGB1 HMGN2 HSF1 HSF2 ILF3 IRF2 IRF6 IRX2 IRX3 JDP2 KCNIP2 KHDRBS1 KLF15 LARP1 LHX4 LHX5 LIN28A MBD4 MEIS1 MEIS2 MEIS3 METTL3 MLX MNDA MYEF2 MYOD1 NCOA3 NEUROD2 NFATC1 NFATC4 NR2E1 NRF1 OLIG2 OLIG3 OTUD4 OTX1 OVOL2 PITX1 PKNOX1 PKNOX2 POU6F1 PPP1R13L PURA PURG RAB18 RAN RFX2 RFX4 RFX5 RHOXF1 RXRA SATB2 SFMBT1 SMAD3 SPDEF SPI1 SRF SSX3 SSX4 STAT5A SUPT5H TAF7 TAF9 TAL1 TAL2 TARP TBX2 TBX20 TBX3 TBXT TEAD2 TERF1 TFAM TFAP2A TFAP2B TFAP2C TFAP2D TFAP2E TGIF2LX TP53 TRIM32 USF1 USF2 WBP11 YBX1 YBX2 YBX3 ZBED2 ZBTB18 ZBTB7A ZBTB7B ZCRB1 ZHX1 ZNF180 ZNF26 ZNF280D ZNF326 ZNF410 ZNF48 ZNF503 ZNF518A ZNF592 ZNF606 ZNF655 ZNF784 ZNF830 ZNF875 ZRANB2 ZSCAN21 ZSCAN26 ZSCAN5A
Column: 41467_2021_20950_MOESM13_ESM.xlsx-Fig_3c-Unnamed_13

Genes (173): ARNT ASCL1 ASCL2 BTF3 CEBPB CEBPG CNBP CPSF4 CRX CTCF DMBX1 DMTF1 E2F1 EGR2 ELF1 ELF2 ELF4 ELK1 ELK3 EN2 ERG ETS1 EZH2 FEV FEZF2 FOSL1 FOSL2 FOXA3 FOXC2 FOXP3 FOXP4 GRHL1 GRHL2 GRHL3 GSC GTF2B GTF2IRD1 HCLS1 HES1 HEXIM1 HMBOX1 HMG20A HMGN2 HMGN5 HOXB6 HOXC8 HSF1 HSF2 ILF3 IRF2 IRF3 IRF6 IRX2 IRX3 JDP2 KDM4D KHDRBS1 KLF12 KLF15 KLF3 KLHL36 LARP1 LHX4 LIN28A MAGEA4 MAX MAZ MBD4 MECP2 MEIS1 MEIS2 MEIS3 METTL3 MITF MLLT3 MLX MYF6 MYOD1 NEUROD2 NFATC1 NHLH1 NHLH2 NR2C2 NR2E1 NRF1 OLIG2 OLIG3 OTUD4 OTX1 OVOL2 PIR PITX1 PKNOX1 PKNOX2 POU6F1 PPP1R13L PRDM16 PURA PURG RAN RBPJ RFX2 RFX4 RHOXF1 RXRG SATB2 SFMBT1 SMAD3 SMARCC1 SOX5 SPDEF SPI1 SRF SSX3 SSX4 STAT5A SUPT5H TAF7 TAF9 TAL2 TARP TBX2 TBX3 TBXT TEAD2 TEAD4 TEF TERF1 TFAP2A TFAP2B TFAP2C TFAP2D TFAP2E TFCP2 TFDP2 TP53 TRIM69 TULP4 USF1 USF2 WBP11 YBX1 YBX2 YBX3 ZBED2 ZBTB18 ZBTB46 ZBTB48 ZBTB7A ZBTB7B ZCRB1 ZEB2 ZFP36L2 ZHX1 ZMYM3 ZNF140 ZNF19 ZNF213 ZNF232 ZNF256 ZNF326 ZNF449 ZNF468 ZNF518A ZNF530 ZNF596 ZNF606 ZNF691 ZNF830 ZSCAN20 ZSCAN26 ZSCAN32 ZSCAN5A
Column: 41467_2021_20950_MOESM13_ESM.xlsx-Fig_3c-Unnamed_18

Genes (19): CEBPG EN2 FOXC2 HMBOX1 HOMEZ LHX4 MEIS1 MEIS2 MEIS3 METTL3 MLX NHLH2 PKNOX2 RFX2 STAT5A TBX2 TBX20 TBX3 ZBTB7B
Column: 41467_2021_20950_MOESM13_ESM.xlsx-Fig_6a-Unnamed_1

Genes (23): CEBPG CRX DMTF1 EGR2 ELK1 ETS1 HSF1 HSF2 MEIS2 METTL3 MLX NFATC1 NR2E1 NRF1 OVOL2 PKNOX1 PKNOX2 SFMBT1 SPDEF TFAP2B TFAP2E USF1 USF2
Column: 41467_2021_20950_MOESM13_ESM.xlsx-Fig_6b-Unnamed_1

Paper: PMC7862700
